Paper: PMC9995356
Source: Rummagene, which extracts columns of genes from supplementary tables. Genes are given as human symbols even where the study used another organism, and not in the table's order.

Column: 41431_2022_Article_1227.nxml--Unnamed_0
Caption: Using the ClinVar pathogenetic classification we identified **1**  The 19 pathogenic or likely pathogenic variants identified in the FarGen datasetGeneMCCC1SUCLA2CD46SLC22A5RASGRP2LRPPRCCOL1A1FANCESPG7EXOSC3C6ACSF3KIAA0586PADI3CFTRBCHEMBL2IL4RMAD1L1
Genes (19): KIAA0586 CFTR RASGRP2 SUCLA2 IL4R SPG7 ACSF3 MAD1L1 COL1A1 FANCE BCHE PADI3 EXOSC3 MBL2 LRPPRC MCCC1 C6 CD46 SLC22A5
